Paper: PMC7418995
Gene lists read by software from the paper's tables and supplementary files (Rummagene). Names were converted to human gene symbols, whatever the organism studied; row order is not kept.

Column: pone.0235501.s002.docx-0-Unnamed_0
Caption: present separate meta-analyses of acute (AMI and CS) and chronic (IS and PAOD) CVD (**S2**)  Top differentially expressed genes identified in the meta-analysis of studies involving acute CVD.(DOCX)  Click here for additional data file
Genes (17): PDZK1IP1, S100A12, MMP9, ANKRD22, PF4V1, OLAH, MCEMP1, KLF1, SLC26A8, EIF1AY, ANXA3, HBZ, INSC, BMX, SIRAL2, FAXDC2, FOLR3

Column: pone.0235501.s003.docx-0-Unnamed_0
Caption: meta-analyses of acute (AMI and CS) and chronic (IS and PAOD) CVD (S2 and **S3**)  Top differentially expressed genes identified in the meta-analysis of studies involving chronic CVD.(DOCX)  Click here for additional data file
Genes (17): CCL20, TNFRSF17, PPP1R15A, EGR3, EIF3C, NR4A2, TRMT13, JCHAIN, PTGS2, G0S2, CXCL8, EREG, ZFP3, EGR2, IL1B, ZNF302, TCL1A

Column: pone.0235501.s004.docx-0-Genes_that_are_up-regulated_in_VTE_and_down-regulated_in_CVD_VTE_CVD
Caption: and down-regulated in CVD, and 53 were up-regulated in CVD and down-regulated in VTE (**S4 Table**)  Divergently expressed genes in CVD and VTE.(DOCX)  Click here for additional data file
Genes (70): PTER, CHD1, SNRPG, SNX4, LGALS3, PSMC6, ATP5F1C, TTC33, RPS27L, CAPZA1, LAIR2, RPL35, CD48, RLIG1, ZNF292, P2RY14, PYROXD1, SCAF11, TMEM106B, CRBN, NDUFB2, RPS29, KLHDC10, CLEC2B, RPS24, ZNF91, SRRD, UBL5, ZNF148, ZNF654, VAMP8, ANXA1, MCTS1, SUZ12, RPS27, ZNF22, RWDD1, ZWILCH, PPA2, DNAJB14, PTCD2, COXFA4, SREK1IP1, RPS21, ZNF430, SLC25A36, COPS4, MRPS33, GTPBP8, TXNDC9, BBX, CLC, VRK1, GZMK, NKAPD1, NAT1, COX7A2, MRPS31, GTF2H5, NDUFB1, GZMA, UQCRQ, AKR1C3, EIF3E, SMURF2, DENND1B, MRPL22, SLC26A2, PIGK, AP1S2

Column: pone.0235501.s004.docx-0-Genes_that_are_down-regulated_in_VTE_and_up-regulated_in_CVD_CVD_VTE
Caption: and down-regulated in CVD, and 53 were up-regulated in CVD and down-regulated in VTE (**S4 Table**)  Divergently expressed genes in CVD and VTE.(DOCX)  Click here for additional data file
Genes (53): FFAR2, TAF6, SF3B2, TSC22D3, PPIF, TLN1, ANAPC2, CBX4, SF3A1, GRK2, PIM2, CHMP1B, PELI2, RFX2, TRIM28, MEF2D, RAB21, TAB2, PADI4, SLC6A6, TSPYL2, BACH1, ACSL1, VAMP2, MCL1, MAPKAPK2, PELI1, DAZAP2, MAP4K2, CAPN15, TET3, RHOB, SORBS3, ALPL, MMP9, AOC3, PACSIN2, ARHGDIA, ANPEP, CIC, JUND, ICAM1, CD5, EHD1, H1-10, CNN2, RAB5C, RARA, LSM14B, SRSF5, ELAPOR1, ITGAX, GRAP

Column: pone.0235501.s005.xlsx-Tab5a-Classifiers_of_AMI_vs_VTE
Caption: = 472 (validation 1, 2, 3 and 4, respectively). The classifiers are presented in **S5 Table**  Genes that are up-regulated in CVD (vs VTE) expressed in neutrophils.(XLSX)  Click here for additional data file
Genes (106): CHD1, RFX2, MAPKAPK2, CLC, PPA2, RLIG1, GRK2, RAB5C, COXFA4, PSMC6, TAB2, SCAF11, PTER, SNRPG, PADI4, EIF3E, TMEM106B, PACSIN2, ZNF654, CAPN15, CD5, NDUFB1, COPS4, SLC26A2, ANAPC2, LAIR2, GTF2H5, SF3A1, RPS27L, EHD1, BBX, ANXA1, SF3B2, TAF6, H1-10, ZNF91, RHOB, PELI2, ARHGDIA, DAZAP2, SMURF2, MCTS1, MEF2D, RPS24, PIM2, COX7A2, ACSL1, TLN1, TTC33, CIC, SREK1IP1, ALPL, CNN2, MRPS33, PTCD2, JUND, LGALS3, MCL1, SLC25A36, RPS29, CHMP1B, RPS27, NDUFB2, GRAP, TET3, MRPS31, NAT1, RARA, ITGAX, GZMA, BACH1, PIGK, SORBS3, VAMP2, CD48, UQCRQ, TRIM28, GTPBP8, RAB21, KLHDC10, GZMK, AOC3, ANPEP, VAMP8, SNX4, MAP4K2, PPIF, SRRD, TSC22D3, UBL5, TSPYL2, MMP9, ICAM1, PYROXD1, FFAR2, ZNF22, ZNF292, NKAPD1, SRSF5, VRK1, SUZ12, LSM14B, ZNF148, RPL35, DENND1B, SLC6A6

Column: pone.0235501.s005.xlsx-Tab5b-Classifiers_of_Healthy_control_vs_VTE
Genes (60): PHACTR1, NUP153, CTCF, BCOR, MT1E, CREG1, PIP5K1A, MTA1, KIAA0753, HBD, BPGM, RNASE2, H1-6, HERC1, SLPI, LBH, EP400, SLC7A6, ARHGEF18, SNRK, NONO, SPATA2L, S100A12, BRD1, MAML1, KIF13A, EML4, DDX42, CIRBP, CNTRL, PFAS, ANKFY1, TARBP1, NDUFA7, ADNP, ST6GAL1, CLIC2, GYPB, FNBP4, CCNL2, MTR, RNF44, FECH, MTMR1, FLNB, SAFB, SRSF1, GANAB, FMNL1, MPHOSPH8, UTRN, CA1, ATP2A3, TIMM17B, FKBP1B, LPAR6, ZDHHC3, YLPM1, SETD1B, TRIB2

Column: pone.0235501.s005.xlsx-Tab5c-Classifiers_of_Healthy_control_vs_AMI
Genes (23): GSAP, CAMP, PI3, TAF15, RBM6, TBX21, PRF1, AQP9, PCSK7, ANAPC15, MMP8, BTBD18, ANXA3, OFD1, LRCH3, DENND2D, RNASE3, TXK, S100A12, KHDC4, ADAMTS1, SLPI, IL2RB

Column: pone.0235501.s005.xlsx-Tab5d-Classifiers_of_Healthy_control_vs_IS
Genes (76): NEMP1, GPM6B, BPGM, LTBP2, NOC2L, H2AC17, CD38, WDR11, PUS7, MAVS, CBLL1, TBX21, BEX1, CTSG, CDKN1A, SAMSN1, ZNF264, ITM2C, ID3, BTBD18, ZSCAN18, G0S2, ELANE, SYNRG, EGR2, CTR9, MAFF, IL1R2, DEFA4, SCRN1, CXCR6, CRNKL1, TXK, FAS, IL1RAP, IRF3, HDGFL3, CA1, KHDC4, ARHGEF9, ZNF623, CLEC4E, FHL2, GYPB, BCL2A1, MBOAT2, CX3CR1, PEX12, CBR4, RP2, PPWD1, SERPINB2, RBM14, SLC35H1, RGS1, LY6G5C, ZNF304, FKBP1B, PTX3, SLC22A4, HOXB2, SIAH2, TRMT1L, TNFAIP6, MPP1, KLF5, PTPN18, TIMM17B, C9orf78, HBD, ANXA3, ORM1, GSPT2, SERPINF1, NONO, SERPINB8
